Paper: PMC8231534
Gene lists read by software from the paper's tables and supplementary files (Rummagene). Names were converted to human gene symbols, whatever the organism studied; row order is not kept.

Column: diagnostics-11-01079.nxml--Variable
Caption: (1.368, 7.790), p = 0.011; OR (95%CI): 0.119 (0.293, 0.375), p < 0.001, respectively (**Table 1**)  The results of multiple logistic regression analysisRegression Coefficient(Intercept)ADMC1SCSF1RHLACHLAFIER5LITGB2MST150
Genes (8): CSF1R, ITGB2, IER5L, HLA-C, SMIM3, HLA-F, ADM, C1S
